Paper: PMC9818007
Gene lists read by software from the paper's tables and supplementary files (Rummagene). Names were converted to human gene symbols, whatever the organism studied; row order is not kept.

Column: animals-13-00171.nxml--GeneNames
Caption: Healthy group (Table 1) and 29 proteins specific to the SM or Healthy group (**Table 2**)  Statistic analysis of the selected proteins in milk-derived EVs between the SM and Healthy group by moderated t-test. Log FC, Fold change calculated as SM/Healthy and expressed on a log2 scale. Adjust p, corrected by the Benjamini–Hochberg methodCLUS100A8CHI3L1S100A9LOC104975830S100A12CLIC1HPAPOEITGB2ANXA1HBBCSN3H1-2THBS1EXOC5FGREXOC6GNAI2ADAM9YWHAQKIF5BST13CSN1S2EXOC4HHIPL2GRNCD46AHCY
Genes (27): CHI3L1, HP, MPO, ITGB2, ICAM3, PGLYRP1, S100A9, ITIH4, S100A8, OLFM4, ATP13A4, SDS, PLIN3, ELANE, CLIC1, FASN, GNAI3, HHIPL2, FLNA, CYFIP2, GALM, MARCKS, SLC6A14, VASP, ITGAM, SRI, PDCD6IP

Column: animals-13-00171.nxml--Gene_Names
Genes (27): S100A12, GRN, ANXA1, THBS1, CD46, YWHAQ, H1-2, AHCY, EXOC5, ITGB2, KIF5B, HHIPL2, FGR, CHI3L1, ADAM9, S100A9, CLIC1, EXOC6, ST13, HP, CLU, CSN3, HBB, EXOC4, APOE, GNAI2, S100A8
